Gene lists read by software from the paper's tables and supplementary files (Rummagene). Names were converted to human gene symbols, whatever the organism studied; row order is not kept.

Genes (5): BMP2, SPP1, RUNX2, BGLAP, GAPDH
Column: mmc1.docx-0-Primer_Name

Paper: PMC13571534
